Paper: PMC13601606
Source: Rummagene, which extracts columns of genes from supplementary tables. Genes are given as human symbols even where the study used another organism, and not in the table's order.

Column: 41467_2026_77112_MOESM3_ESM.xlsx-Dataset_1-Gene_1
Genes (743): AADAT ABAT ABCB10 ABCB7 ABCB8 ABCD2 ABCD3 ABHD10 ACAA1 ACAA2 ACAD11 ACAD8 ACAD9 ACADL ACADM ACADS ACADSB ACADVL ACAT1 ACOT13 ACOT2 ACOT7 ACP6 ACSF3 AFG1L AGPAT4 AGPAT5 AGXT AIFM2 AK2 AK3 AK4 AKR1B10 AKR7A2 ALAS2 ALDH1B1 ALDH1L1 ALDH2 ALDH3A2 ALDH5A1 ALDH6A1 ALDH7A1 ALDH9A1 ALKBH1 ALKBH7 AMT ANTKMT APEX1 ARF5 ARG2 ARL2 ARMC10 ARMCX3 ARMCX6 ASPNAT ATAD1 ATP23 ATP5F1A ATP5F1B ATP5F1C ATP5F1D ATP5F1E ATP5MC1 ATP5MC2 ATP5MC3 ATP5ME ATP5MF ATP5MG ATP5MJ ATP5MK ATP5PD ATP5PF ATP5PO ATPAF1 ATPAF2 AUH AURKAIP1 BAD BAK1 BAX BBC3 BCKDHA BCKDHB BCKDK BCL2 BCL2A1 BCL2L1 BCL2L10 BCL2L11 BCL2L2 BID BIK BLOC1S1 BNIP3 BNIP3L BOK BOLA1 BOLA3 BPHL C15orf61 C1QBP C2orf69 C5orf63 C8orf82 CA5A CA5B CASP3 CASP9 CBR3 CBR4 CCDC127 CHCHD1 CHCHD10 CHCHD2 CHCHD4 CHCHD5 CHCHD7 CHPT1 CISD1 CISD3 CKMT1A CKMT2 CMC1 CMC2 CMC4 COA1 COA4 COA5 COA6 COA7 COA8 COMT COQ10A COQ10B COQ3 COQ4 COQ5 COQ6 COQ7 COQ9 COX10 COX14 COX15 COX16 COX17 COX18 COX19 COX20 COX4I1 COX4I2 COX5A COX5B COX6A1 COX6A2 COX6B1 COX6B2 COX6C COX7A1 COX7A2 COX7A2L COX7B COX7B2 COX7C COX8A COXFA4 COXFA4L3 CRYZ CS CSKMT CYB5B CYB5R3 CYC1 CYCS CYP11A1 CYP11B1 CYP11B2 CYP24A1 CYP27B1 DAP3 DBI DCAKD DCXR DGUOK DHODH DHRS1 DHRS2 DHRS4 DHRS7B DHTKD1 DIABLO DLD DLST DMAC2 DMAC2L DMPK DNAJA3 DNAJC11 DNAJC15 DNAJC19 DNAJC28 DNAJC30 DNAJC4 DNLZ DNM1L DTYMK ECHDC1 ECHDC2 ECHS1 ECI1 ECI2 ECSIT EFHD1 ENDOG ERAL1 ETFA ETFB ETFBKMT ETFRF1 ETHE1 FABP1 FAHD1 FAM162A FAM185A FARS2 FASTK FASTKD2 FASTKD3 FASTKD4 FDX1 FDX2 FDXR FECH FHIT FIS1 FKBP8 FMC1 FPGS FTH1 FTMT FXN GADD45GIP1 GATC GATD3 GATM GCAT GCDH GCSH GDAP1 GHITM GLOD4 GLRX2 GLRX5 GLS2 GLUD1 GLYAT GLYCTK GOLPH3 GOT2 GRHPR GRPEL1 GSTK1 GSTZ1 GTPBP10 GTPBP3 GUK1 HADHA HADHB HAGH HAO2 HARS2 HCCS HDHD3 HDHD5 HEBP1 HEMK1 HIBADH HIBCH HIGD1A HIGD2A HINT1 HINT2 HINT3 HPDL HSCB HSD17B10 HSD17B8 HSPD1 HSPE1 HTATIP2 IDH3A IDH3B IDH3G IDI1 IFI27 IMMP1L IMMP2L ISCA1 ISCA2 ISCU ISOC2 IVD KARS1 KYAT3 LACTB2 LAP3 LDHB LDHD LETM2 LIAS LIPT1 LIPT2 LYPLA1 LYPLAL1 LYRM1 LYRM2 LYRM4 LYRM7 LYRM9 MACROD1 MAOB MARCHF5 MARS2 MAVS MCAT MCCC2 MCCD1 MCRIP2 MCUR1 MDH2 ME2 METAP1D METTL15 METTL17 METTL4 METTL5 METTL8 MFF MGARP MGME1 MICOS10 MICOS13 MICU1 MICU2 MIEF1 MIMS2 MISO1 MIX23 MMAA MMADHC MPC1 MPC2 MPST MPV17L MRM1 MRM2 MRPL1 MRPL10 MRPL11 MRPL13 MRPL14 MRPL15 MRPL16 MRPL17 MRPL18 MRPL19 MRPL2 MRPL20 MRPL21 MRPL22 MRPL23 MRPL24 MRPL27 MRPL28 MRPL3 MRPL32 MRPL33 MRPL35 MRPL37 MRPL39 MRPL4 MRPL40 MRPL41 MRPL42 MRPL43 MRPL44 MRPL45 MRPL46 MRPL47 MRPL48 MRPL49 MRPL50 MRPL51 MRPL52 MRPL53 MRPL54 MRPL55 MRPL57 MRPL58 MRPL9 MRPS10 MRPS11 MRPS12 MRPS14 MRPS15 MRPS16 MRPS17 MRPS18A MRPS18B MRPS18C MRPS2 MRPS21 MRPS22 MRPS23 MRPS24 MRPS25 MRPS26 MRPS27 MRPS28 MRPS30 MRPS31 MRPS33 MRPS34 MRPS35 MRPS5 MRPS6 MRPS7 MRPS9 MRRF MRS2 MSRA MSRB2 MSRB3 MT-ATP6 MT-ATP8 MT-CO2 MT-CO3 MT-CYB MT-ND1 MT-ND2 MT-ND3 MT-ND4 MT-ND4L MT-ND6 MTARC1 MTARC2 MTCH2 MTERF1 MTERF2 MTERF3 MTERF4 MTFMT MTFP1 MTFR1 MTFR1L MTFR2 MTG1 MTHFD2 MTHFD2L MTHFS MTIF3 MTPAP MTRES1 MTRF1 MTRF1L MTRFR MTX2 MTX3 NARS2 NAXE NDUFA1 NDUFA10 NDUFA11 NDUFA12 NDUFA13 NDUFA2 NDUFA3 NDUFA5 NDUFA6 NDUFA7 NDUFA8 NDUFAB1 NDUFAF1 NDUFAF2 NDUFAF3 NDUFAF4 NDUFAF5 NDUFAF6 NDUFAF7 NDUFAF8 NDUFB1 NDUFB10 NDUFB11 NDUFB2 NDUFB3 NDUFB4 NDUFB5 NDUFB6 NDUFB7 NDUFB8 NDUFB9 NDUFC1 NDUFC2 NDUFS1 NDUFS2 NDUFS3 NDUFS4 NDUFS5 NDUFS6 NDUFS7 NDUFS8 NDUFV1 NDUFV2 NEU4 NFS1 NFU1 NIF3L1 NIPSNAP1 NIPSNAP2 NIPSNAP3A NIPSNAP3B NIT2 NME3 NME4 NME6 NMNAT3 NOCT NSUN3 NSUN4 NT5DC3 NT5M NTHL1 NUBPL NUDT19 NUDT2 NUDT5 NUDT8 NUDT9 OAT OCIAD1 OGDHL OGG1 OPA3 OSGEPL1 OXCT2 OXLD1 OXNAD1 PABPC5 PAM16 PARK7 PARS2 PCBD2 PCCB PDF PDHA1 PDHA2 PDHB PDHX PDK1 PDK2 PDK3 PDK4 PDP1 PDP2 PDSS2 PET100 PET117 PGAM5 PGS1 PHB1 PHB2 PHYH PICK1 PIGBOS1 PINK1 PLD6 PLPBP PMAIP1 PMPCA PMPCB PNKD POLB POLDIP2 POLG2 PPA2 PPIF PPM1K PPTC7 PRDX2 PRDX3 PRDX4 PRDX5 PRDX6 PRELID1 PRELID2 PRELID3A PRELID3B PRKACA PRSS35 PTCD2 PTGES2 PTGR3 PTPMT1 PTRH1 PUSL1 PXMP2 PYCR2 PYURF QRSL1 QTRT1 RAB24 RBFA RDH13 RDH14 REXO2 RFK RHOT1 RIDA RMDN3 RMND1 RNASEH1 ROMO1 RPIA RPUSD3 RPUSD4 RSAD1 RTN4IP1 SCO1 SDHA SDHAF1 SDHAF2 SDHAF3 SDHB SDHC SDHD SDR39U1 SERHL2 SETD9 SFXN3 SFXN4 SFXN5 SHMT2 SIRT3 SIRT4 SIRT5 SLC25A10 SLC25A13 SLC25A19 SLC25A23 SLC25A26 SLC25A43 SLC25A46 SLC25A48 SLC8B1 SLIRP SMDT1 SMIM20 SMIM8 SNAP29 SOD1 SOD2 SPATA19 SPG7 SPR SPRYD4 SSBP1 STAR STOM STX17 STYXL1 SUCLG1 SUPV3L1 SYNJ2BP TACO1 TAMM41 TARS2 TCAIM TDRKH TEFM TFAM TFB1M TFB2M THEM4 THG1L THNSL1 TIMCC TIMM10 TIMM10B TIMM13 TIMM17A TIMM17B TIMM21 TIMM23 TIMM29 TIMM50 TIMM8A TIMM8B TIMM9 TK2 TMEM11 TMEM126A TMEM126B TMEM177 TMEM186 TMEM205 TMEM70 TOMM20 TOMM20L TOMM22 TOMM5 TOMM6 TOMM7 TRIAP1 TRMT10C TRMU TRNT1 TRUB2 TSFM TSPO TST TSTD1 TTC19 TUFM TXN2 UCP2 UCP3 UNG UQCC1 UQCC2 UQCC3 UQCC4 UQCR10 UQCRB UQCRC1 UQCRC2 UQCRFS1 UQCRH UQCRQ USP30 VDAC1 VDAC3 YBEY YME1L1 YRDC

Column: 41467_2026_77112_MOESM3_ESM.xlsx-Dataset_1-Gene_2
Genes (761): AASS ABCA9 ABCB10 ABCB6 ABCB7 ABCD1 ABCD2 ABHD10 ABHD11 ACAA1 ACAA2 ACAD10 ACAD11 ACAD8 ACAD9 ACADL ACADM ACADS ACADSB ACADVL ACAT1 ACCS ACLY ACO2 ACOD1 ACOT11 ACOT13 ACOT2 ACOT7 ACP6 ACSF2 ACSF3 ACSL1 ACSL6 ACSM1 ACSM2A ACSM2B ACSM3 ACSM4 ACSM5 ACSS1 ADCK1 ADHFE1 AFG1L AFG3L2 AGK AGPAT5 AGXT AGXT2 AHCYL1 AIFM1 AIFM2 AIFM3 AK2 AK3 AKAP1 AKAP10 AKR1B10 AKR7A2 ALAS1 ALAS2 ALDH1B1 ALDH1L1 ALDH1L2 ALDH2 ALDH4A1 ALDH5A1 ALDH6A1 ALDH7A1 ALDH9A1 ALKBH1 ALKBH7 AMACR AMT ANGEL2 APEX1 ARF5 ARL2 ARMC10 ARMCX1 ARMCX2 ARMCX3 ARMCX6 ASPNAT ATP23 ATP5F1A ATP5F1B ATP5F1C ATP5F1D ATP5PB ATPAF1 ATPAF2 ATPSCKMT AUH BAK1 BAX BBC3 BCKDHA BCKDHB BCKDK BCL2 BCL2A1 BCL2L1 BCL2L10 BCL2L11 BCL2L13 BCL2L2 BCO2 BDH1 BID BNIP3 BNIP3L BOK BOLA1 BOLA3 BPHL C2orf69 C5orf63 C6orf136 C8orf82 CA5A CA5B CARS2 CASP3 CASP8 CASP9 CBR3 CDK5RAP1 CHCHD1 CHCHD10 CHCHD2 CHCHD3 CHCHD6 CHDH CHPT1 CISD3 CKMT1A CKMT2 CLPP CLPX CLYBL CMC4 CMPK2 COA6 COA7 COA8 COASY COMT COMTD1 COQ10A COQ2 COQ3 COQ4 COQ5 COQ6 COQ7 COQ8A COQ8B COQ9 COX10 COX11 COX15 COX18 COX4I1 COX4I2 COX5B COX6B2 CPOX CPT1C CPT2 CRAT CROT CRY1 CSKMT CYB5B CYC1 CYCS CYP11A1 CYP11B1 CYP11B2 CYP24A1 CYP27A1 CYP27B1 D2HGDH DAP3 DARS2 DBT DCAKD DCXR DDX28 DECR1 DELE1 DGLUCY DGUOK DHODH DHRS1 DHRS2 DHRS4 DHRS7B DHTKD1 DIABLO DLAT DLD DLST DMAC2 DMGDH DMPK DNA2 DNAJA3 DNAJC15 DNAJC28 DNAJC30 DNAJC4 DNM1L DTYMK DUS2 DUT EARS2 ECHDC2 ECHDC3 ECI1 ECSIT EFHD1 EHHADH ELAC2 ENDOG EPHX2 ERAL1 ETFA ETFB ETFBKMT ETFDH ETHE1 EXD2 EXOG FAHD1 FAHD2A FAM185A FARS2 FASTK FASTKD1 FASTKD2 FASTKD3 FASTKD5 FBXL4 FDPS FDX1 FDX2 FDXR FECH FKBP10 FKBP8 FOXRED1 FPGS FTMT FXN GADD45GIP1 GARS1 GATB GATD3 GATM GCDH GCSH GDAP1 GFM1 GFM2 GHITM GLDC GLOD4 GLRX5 GLS GLS2 GLUD1 GLUD2 GLYAT GOLPH3 GOT2 GPAM GPAT2 GPT2 GRPEL2 GSR GSTK1 GTPBP10 GTPBP3 GTPBP6 GUF1 HADHA HADHB HAGH HARS2 HDHD3 HDHD5 HEBP1 HEMK1 HIBCH HINT2 HINT3 HMGCL HPDL HSCB HSD17B10 HSD17B4 HSD17B8 HSDL1 HSPA9 HSPD1 HTATIP2 HTD2 IARS2 IBA57 IDE IDH2 IDH3A IDH3B IDH3G IDI1 IMMP1L IMMP2L IMMT ISCA2 ISCU ISOC2 IVD KARS1 KMO KYAT3 L2HGDH LACTB2 LAP3 LARS2 LDHAL6B LDHB LDHD LETM1 LETM2 LIAS LIG3 LIPT1 LIPT2 LRPPRC LYPLA1 LYPLAL1 LYRM4 MACROD1 MAIP1 MALSU1 MAOA MAOB MARS2 MAVS MCAT MCCC1 MCL1 MDH2 ME3 MECR METAP1D METTL15 METTL17 METTL4 METTL5 MFN1 MFN2 MGME1 MGST1 MICU1 MICU2 MICU3 MIEF1 MIEF2 MIGA1 MIGA2 MIPEP MLYCD MMADHC MMUT MOCS1 MPC1L MPC2 MPST MPV17L MRM2 MRM3 MRPL1 MRPL10 MRPL11 MRPL13 MRPL15 MRPL16 MRPL18 MRPL19 MRPL2 MRPL20 MRPL21 MRPL22 MRPL23 MRPL24 MRPL28 MRPL3 MRPL30 MRPL32 MRPL37 MRPL38 MRPL39 MRPL4 MRPL43 MRPL44 MRPL45 MRPL46 MRPL47 MRPL48 MRPL58 MRPL9 MRPS10 MRPS11 MRPS14 MRPS15 MRPS16 MRPS18A MRPS18B MRPS18C MRPS2 MRPS22 MRPS23 MRPS24 MRPS25 MRPS26 MRPS27 MRPS28 MRPS30 MRPS31 MRPS34 MRPS35 MRPS5 MRPS7 MRPS9 MSRA MSRB2 MSRB3 MT-ATP6 MT-CO1 MT-CO2 MT-CO3 MT-CYB MT-ND1 MT-ND2 MT-ND4 MT-ND5 MT-ND6 MTARC1 MTARC2 MTCH1 MTCH2 MTERF2 MTERF3 MTERF4 MTFP1 MTFR1 MTFR1L MTFR2 MTG1 MTG2 MTHFD1L MTHFD2 MTHFD2L MTIF3 MTO1 MTPAP MTRES1 MTRF1 MTRF1L MTX1 MTX2 MTX3 MUL1 MUTYH MYO19 NADK2 NAGS NAXE NBR1 NDUFA10 NDUFA12 NDUFA13 NDUFA6 NDUFA8 NDUFA9 NDUFAB1 NDUFAF1 NDUFAF2 NDUFAF3 NDUFAF5 NDUFAF6 NDUFAF7 NDUFB10 NDUFB5 NDUFB7 NDUFB8 NDUFB9 NDUFS1 NDUFS2 NDUFS3 NDUFS7 NDUFS8 NDUFV1 NDUFV3 NEU4 NFS1 NFU1 NGRN NIF3L1 NIPSNAP1 NIPSNAP2 NIPSNAP3B NIT1 NLN NLRX1 NME4 NMNAT3 NNT NOA1 NOCT NSUN2 NSUN3 NSUN4 NT5DC2 NT5M NTHL1 NUDT13 NUDT19 NUDT5 NUDT8 NUDT9 OAT OGDH OGDHL OGG1 OMA1 OPA1 OSBPL1A OSGEPL1 OXA1L OXCT1 OXNAD1 OXR1 OXSM PABPC5 PAM16 PARL PC PCCA PCCB PCK2 PDE12 PDE2A PDF PDHA1 PDHA2 PDHB PDHX PDK1 PDK2 PDK3 PDK4 PDP1 PDP2 PDPR PDSS1 PGAM5 PGS1 PHB2 PHYH PICK1 PIF1 PINK1 PISD PITRM1 PLPBP PLSCR3 PMPCA PMPCB PNKD PNPLA8 PNPO PNPT1 POLB POLDIP2 POLG POLG2 POLRMT PPA2 PPIF PPM1K PPOX PPTC7 PRDX3 PRDX4 PRDX5 PRDX6 PRELID1 PRELID2 PRELID3A PRELID3B PREPL PRIMPOL PRKACA PRODH PRORP PRSS35 PTCD1 PTCD2 PTCD3 PTGES2 PTGR3 PTPMT1 PTRH1 PUS1 PXMP2 PYCR1 PYCR2 QDPR QRSL1 QTRT1 RAB24 RARS2 RBFA RCC1L RDH13 RDH14 RECQL4 REXO2 RHOT1 RHOT2 RMDN1 RMDN3 RMND1 RPUSD3 RPUSD4 RSAD1 RTL10 RTN4IP1 SAMM50 SARDH SARS2 SCO1 SCO2 SCP2 SDHA SDHAF1 SDHB SDHC SDR39U1 SDSL SEPTIN4 SERAC1 SERHL2 SETD9 SFXN4 SHMT2 SIRT3 SIRT4 SIRT5 SLC25A1 SLC25A12 SLC25A13 SLC25A24 SLC25A27 SLC25A28 SLC25A3 SLC25A36 SLC25A41 SLC25A46 SLC25A51 SLC25A52 SLC30A9 SLC8B1 SLIRP SND1 SOD1 SOD2 SPATA19 SPATA20 SPG7 SPHK2 SPIRE1 SPR SPRYD4 SPTLC2 SQOR STAR STARD7 STOML2 STX17 STYXL1 SUCLA2 SUCLG1 SUCLG2 SUGCT SUPV3L1 SURF1 TACO1 TARS2 TCAIM TDRKH TEFM TFAM TFB1M TFB2M THEM4 THEM5 THNSL1 TIMM10 TIMM10B TIMM17A TIMM17B TIMM21 TIMM23 TIMM29 TIMM44 TIMM50 TIMM8A TIMM8B TIMMDC1 TMEM126A TMEM126B TMEM186 TMEM70 TOMM20L TOMM40 TOMM40L TOMM70 TOP1MT TOP3A TRAP1 TRMT10C TRMT2B TRMT5 TRMT61B TRMU TRNT1 TRUB2 TSFM TST TSTD1 TTC19 TUFM TXN2 UCP1 UNG UQCC1 UQCRC1 UQCRC2 UQCRFS1 USP30 WARS2 XPNPEP3 YARS2 YBEY YME1L1 YRDC

Column: 41467_2026_77112_MOESM5_ESM.xlsx-P_troglodytes-Gene_1
Genes (623): AADAT ABAT ABCB10 ABCB7 ABCB8 ABCD2 ABCD3 ABHD10 ACAA1 ACAA2 ACAD11 ACAD8 ACAD9 ACADL ACADM ACADS ACADSB ACADVL ACAT1 ACOT13 ACOT2 ACOT7 ACP6 ACSF3 AGPAT4 AGPAT5 AGXT AIFM2 AK2 AK3 AKR1B10 AKR7A2 ALAS2 ALDH1B1 ALDH1L1 ALDH2 ALDH3A2 ALDH5A1 ALDH6A1 ALDH7A1 ALDH9A1 ALKBH1 ALKBH7 AMT ARF5 ARG2 ARL2 ARMC10 ARMCX6 ASPNAT ATAD1 ATP5F1B ATP5F1E ATP5ME ATP5MF ATP5MJ ATP5PF ATP5PO ATPAF1 ATPAF2 AUH AURKAIP1 BAD BAK1 BAX BCKDHA BCKDHB BCKDK BCL2 BCL2A1 BCL2L1 BCL2L10 BCL2L11 BCL2L2 BID BIK BNIP3 BNIP3L BOK BOLA1 BOLA3 BPHL C1QBP C2orf69 CA5A CA5B CASP3 CASP9 CBR3 CBR4 CCDC127 CHCHD1 CHCHD10 CHCHD2 CHCHD4 CHCHD5 CHCHD7 CHPT1 CISD1 CISD3 CKMT2 CMC1 CMC2 COA4 COA5 COA6 COMT COQ10A COQ10B COQ3 COQ4 COQ5 COQ6 COQ7 COQ9 COX10 COX15 COX16 COX18 COX20 COX4I1 COX4I2 COX5A COX5B COX6A1 COX6A2 COX6B1 COX6B2 COX6C COX7A1 COX7A2 COX7A2L COX7B COX7B2 COX7C CRYZ CS CYB5B CYB5R3 CYC1 CYP11A1 CYP24A1 CYP27B1 DAP3 DBI DCAKD DCXR DGUOK DHODH DHRS1 DHRS2 DHRS4 DHRS7B DHTKD1 DIABLO DLD DLST DMAC2 DMAC2L DMPK DNAJA3 DNAJC11 DNAJC15 DNAJC19 DNAJC28 DNAJC30 DNAJC4 DNLZ DNM1L DTYMK ECHDC1 ECHDC2 ECHS1 ECI1 ECI2 ECSIT EFHD1 ENDOG ERAL1 ETFA ETFB ETHE1 FABP1 FAM162A FAM185A FARS2 FASTK FASTKD2 FASTKD3 FASTKD4 FDX1 FDX2 FDXR FECH FHIT FIS1 FKBP8 FPGS FTH1 FTMT FXN GADD45GIP1 GATC GATM GCAT GCDH GCSH GDAP1 GHITM GLOD4 GLRX2 GLRX5 GLS2 GLUD1 GLYAT GLYCTK GOLPH3 GOT2 GRHPR GRPEL1 GSTK1 GSTZ1 GTPBP10 GTPBP3 GUK1 HADHA HADHB HAGH HARS2 HCCS HDHD3 HEBP1 HEMK1 HIBADH HIBCH HIGD2A HINT1 HINT2 HINT3 HPDL HSCB HSD17B10 HSD17B8 HSPD1 HSPE1 HTATIP2 IDH3A IDH3B IDH3G IDI1 IFI27 IMMP1L IMMP2L ISCA2 ISOC2 IVD LACTB2 LAP3 LDHB LDHD LETM2 LIAS LIPT1 LIPT2 LYPLA1 LYPLAL1 LYRM1 LYRM4 LYRM7 LYRM9 MACROD1 MAOB MARS2 MAVS MCAT MCCC2 MCCD1 MDH2 ME2 METAP1D METTL15 METTL17 METTL5 METTL8 MFF MGARP MICU1 MIMS2 MIX23 MMAA MMADHC MPST MPV17L MRM1 MRPL1 MRPL10 MRPL11 MRPL13 MRPL14 MRPL15 MRPL16 MRPL17 MRPL18 MRPL19 MRPL2 MRPL20 MRPL21 MRPL22 MRPL23 MRPL24 MRPL27 MRPL28 MRPL3 MRPL32 MRPL33 MRPL35 MRPL37 MRPL39 MRPL4 MRPL40 MRPL41 MRPL42 MRPL43 MRPL44 MRPL45 MRPL46 MRPL47 MRPL48 MRPL49 MRPL50 MRPL51 MRPL52 MRPL53 MRPL54 MRPL55 MRPL58 MRPL9 MRPS10 MRPS11 MRPS12 MRPS14 MRPS15 MRPS16 MRPS17 MRPS18A MRPS18B MRPS18C MRPS2 MRPS21 MRPS22 MRPS23 MRPS24 MRPS25 MRPS26 MRPS27 MRPS30 MRPS31 MRPS33 MRPS34 MRPS35 MRPS5 MRPS6 MRPS7 MRPS9 MRRF MRS2 MSRA MSRB2 MSRB3 MTARC1 MTCH2 MTERF4 MTFMT MTFP1 MTFR1 MTFR1L MTG1 MTHFD2 MTHFD2L MTHFS MTIF3 MTPAP MTRES1 MTRF1 MTRF1L MTX2 MTX3 NARS2 NDUFA1 NDUFA10 NDUFA11 NDUFA12 NDUFA13 NDUFA2 NDUFA3 NDUFA5 NDUFA6 NDUFA7 NDUFA8 NDUFAB1 NDUFAF1 NDUFAF2 NDUFAF3 NDUFAF4 NDUFAF5 NDUFAF6 NDUFB1 NDUFB10 NDUFB11 NDUFB2 NDUFB3 NDUFB4 NDUFB5 NDUFB6 NDUFB7 NDUFB8 NDUFB9 NDUFC1 NDUFC2 NDUFS1 NDUFS2 NDUFS3 NDUFS4 NDUFS5 NDUFS6 NDUFS7 NDUFS8 NDUFV1 NDUFV2 NEU4 NFS1 NFU1 NIF3L1 NIPSNAP1 NIPSNAP3B NIT2 NME3 NME6 NMNAT3 NSUN3 NSUN4 NT5DC3 NT5M NTHL1 NUBPL NUDT19 NUDT2 NUDT5 NUDT8 NUDT9 OAT OCIAD1 OGDHL OGG1 OPA3 OSGEPL1 OXNAD1 PARK7 PARS2 PCBD2 PCCB PDF PDHA1 PDHA2 PDHB PDHX PDK1 PDK2 PDK3 PDK4 PDP1 PDP2 PDSS2 PET117 PGAM5 PGS1 PHB1 PHB2 PHYH PICK1 PIGBOS1 PINK1 PLD6 PMAIP1 PMPCA PMPCB PNKD POLB POLDIP2 POLG2 PPA2 PPIF PPM1K PPTC7 PRDX2 PRDX3 PRDX4 PRDX5 PRDX6 PRELID1 PRELID2 PRSS35 PTCD2 PTGES2 PTPMT1 PTRH1 PUSL1 PXMP2 PYCR2 QRSL1 QTRT1 RAB24 RBFA RDH13 REXO2 RFK RHOT1 RMND1 RNASEH1 ROMO1 RPIA RPUSD3 RPUSD4 RSAD1 RTN4IP1 SCO1 SDHA SDHAF1 SDHB SDHC SDHD SDR39U1 SETD9 SFXN3 SFXN4 SFXN5 SHMT2 SIRT3 SIRT4 SIRT5 SLC25A10 SLC25A13 SLC25A19 SLC25A23 SLC25A26 SLC25A43 SLC25A46 SLC25A48 SLIRP SNAP29 SOD1 SOD2 SPATA19 SPG7 SPR SPRYD4 SSBP1 STAR STOM STX17 STYXL1 SUCLG1 SUPV3L1 SYNJ2BP TACO1 TAMM41 TARS2 TDRKH TEFM TFAM TFB1M TFB2M THEM4 THG1L THNSL1 TIMM10 TIMM13 TIMM17A TIMM17B TIMM23 TIMM50 TIMM8A TIMM8B TIMM9 TK2 TMEM11 TMEM126A TMEM126B TMEM186 TMEM205 TMEM70 TOMM20 TOMM20L TOMM22 TOMM5 TOMM6 TOMM7 TRIAP1 TRMU TRNT1 TRUB2 TSFM TSPO TST TSTD1 TTC19 TUFM TXN2 UCP2 UCP3 UQCC4 UQCR10 UQCRC1 UQCRC2 UQCRFS1 UQCRH UQCRQ USP30 VDAC1 VDAC3 YBEY YME1L1 YRDC

Column: 41467_2026_77112_MOESM5_ESM.xlsx-P_troglodytes-Gene_2
Genes (657): AASS ABCA9 ABCB10 ABCB6 ABCB7 ABCD1 ABCD2 ABHD10 ABHD11 ACAA1 ACAA2 ACAD10 ACAD11 ACAD8 ACAD9 ACADL ACADM ACADS ACADSB ACADVL ACAT1 ACLY ACO2 ACOD1 ACOT11 ACOT13 ACOT2 ACOT7 ACP6 ACSF2 ACSF3 ACSL1 ACSL6 ACSM1 ACSM2B ACSM3 ACSM4 ACSM5 ACSS1 ADCK1 ADHFE1 AFG3L2 AGK AGPAT5 AGXT AGXT2 AHCYL1 AIFM1 AIFM2 AIFM3 AK2 AK3 AKAP1 AKAP10 AKR1B10 AKR7A2 ALAS1 ALAS2 ALDH1B1 ALDH1L1 ALDH1L2 ALDH2 ALDH4A1 ALDH5A1 ALDH6A1 ALDH7A1 ALDH9A1 ALKBH1 ALKBH7 AMT ANGEL2 ARF5 ARL2 ARMC10 ARMCX1 ARMCX2 ARMCX6 ASPNAT ATP5F1B ATPAF1 ATPAF2 AUH BAK1 BAX BCKDHA BCKDHB BCKDK BCL2 BCL2A1 BCL2L1 BCL2L10 BCL2L11 BCL2L13 BCL2L2 BCO2 BDH1 BID BNIP3 BNIP3L BOK BOLA1 BOLA3 BPHL C2orf69 CA5A CA5B CARS2 CASP3 CASP8 CASP9 CBR3 CDK5RAP1 CHCHD1 CHCHD10 CHCHD2 CHCHD6 CHDH CHPT1 CISD3 CKMT2 CLPX CLYBL CMPK2 COA6 COASY COMT COMTD1 COQ10A COQ2 COQ3 COQ4 COQ5 COQ6 COQ7 COQ9 COX10 COX11 COX15 COX18 COX4I1 COX4I2 COX5B COX6B2 CPOX CPT1C CPT2 CRAT CROT CRY1 CYB5B CYC1 CYP11A1 CYP24A1 CYP27A1 CYP27B1 D2HGDH DAP3 DARS2 DBT DCAKD DCXR DDX28 DECR1 DELE1 DGUOK DHODH DHRS1 DHRS2 DHRS4 DHRS7B DHTKD1 DIABLO DLAT DLD DLST DMAC2 DMGDH DMPK DNA2 DNAJA3 DNAJC15 DNAJC28 DNAJC30 DNAJC4 DNM1L DTYMK DUT EARS2 ECHDC2 ECHDC3 ECI1 ECSIT EFHD1 EHHADH ELAC2 ENDOG EPHX2 ERAL1 ETFA ETFB ETFDH ETHE1 EXD2 EXOG FAM185A FARS2 FASTK FASTKD1 FASTKD2 FASTKD3 FBXL4 FDPS FDX1 FDX2 FDXR FECH FKBP10 FKBP8 FOXRED1 FPGS FTMT FXN GADD45GIP1 GARS1 GATM GCDH GCSH GDAP1 GHITM GLDC GLOD4 GLRX5 GLS GLS2 GLUD1 GLUD2 GLYAT GOLPH3 GOT2 GPAM GPAT2 GPT2 GRPEL2 GSR GSTK1 GTPBP10 GTPBP3 GUF1 HADHA HADHB HAGH HARS2 HDHD3 HEBP1 HEMK1 HIBCH HINT2 HINT3 HMGCL HPDL HSCB HSD17B10 HSD17B4 HSD17B8 HSDL1 HSPA9 HSPD1 HTATIP2 HTD2 IARS2 IBA57 IDE IDH2 IDH3A IDH3B IDH3G IDI1 IMMP1L IMMP2L IMMT ISCA2 ISOC2 IVD KMO L2HGDH LACTB2 LAP3 LARS2 LDHAL6B LDHB LDHD LETM1 LETM2 LIAS LIG3 LIPT1 LIPT2 LRPPRC LYPLA1 LYPLAL1 LYRM4 MACROD1 MALSU1 MAOA MAOB MARS2 MAVS MCAT MCCC1 MCL1 MDH2 ME3 MECR METAP1D METTL15 METTL17 METTL4 METTL5 MFN1 MFN2 MGST1 MICU1 MICU3 MIEF2 MIGA1 MIPEP MLYCD MMADHC MMUT MOCS1 MPC1L MPST MPV17L MRPL1 MRPL10 MRPL11 MRPL13 MRPL15 MRPL16 MRPL18 MRPL19 MRPL2 MRPL20 MRPL21 MRPL22 MRPL23 MRPL24 MRPL28 MRPL3 MRPL30 MRPL32 MRPL37 MRPL38 MRPL39 MRPL4 MRPL43 MRPL44 MRPL45 MRPL46 MRPL47 MRPL48 MRPL58 MRPL9 MRPS10 MRPS11 MRPS14 MRPS15 MRPS16 MRPS18A MRPS18B MRPS18C MRPS2 MRPS22 MRPS24 MRPS25 MRPS26 MRPS27 MRPS30 MRPS31 MRPS34 MRPS35 MRPS5 MRPS7 MRPS9 MSRA MSRB2 MSRB3 MTARC1 MTCH1 MTCH2 MTERF4 MTFP1 MTFR1 MTFR1L MTG1 MTHFD2 MTHFD2L MTIF3 MTO1 MTPAP MTRES1 MTRF1 MTRF1L MTX1 MTX2 MTX3 MUL1 MUTYH MYO19 NADK2 NAGS NBR1 NDUFA10 NDUFA12 NDUFA13 NDUFA6 NDUFA8 NDUFA9 NDUFAB1 NDUFAF1 NDUFAF3 NDUFAF5 NDUFAF6 NDUFB10 NDUFB5 NDUFB7 NDUFB8 NDUFB9 NDUFS1 NDUFS2 NDUFS3 NDUFS7 NDUFS8 NDUFV1 NDUFV3 NEU4 NFS1 NFU1 NGRN NIF3L1 NIPSNAP1 NIPSNAP3B NIT1 NLN NLRX1 NMNAT3 NNT NOA1 NSUN2 NSUN3 NSUN4 NT5DC2 NT5M NTHL1 NUDT13 NUDT19 NUDT5 NUDT8 NUDT9 OAT OGDH OGDHL OGG1 OMA1 OPA1 OSBPL1A OSGEPL1 OXA1L OXCT1 OXNAD1 OXR1 OXSM PC PCCA PCCB PCK2 PDE12 PDE2A PDF PDHA1 PDHA2 PDHB PDHX PDK1 PDK2 PDK3 PDK4 PDP1 PDP2 PDSS1 PGAM5 PGS1 PHB2 PHYH PICK1 PIF1 PINK1 PISD PITRM1 PLSCR3 PMPCA PMPCB PNKD PNPLA8 PNPO PNPT1 POLB POLDIP2 POLG POLG2 POLRMT PPA2 PPIF PPM1K PPOX PPTC7 PRDX3 PRDX4 PRDX5 PRDX6 PRELID1 PRELID2 PREPL PRIMPOL PRODH PRSS35 PTCD1 PTCD2 PTCD3 PTGES2 PTPMT1 PTRH1 PUS1 PXMP2 PYCR1 PYCR2 QDPR QRSL1 QTRT1 RAB24 RARS2 RBFA RDH13 RECQL4 REXO2 RHOT1 RHOT2 RMND1 RPUSD3 RPUSD4 RSAD1 RTN4IP1 SAMM50 SARDH SARS2 SCO1 SCO2 SCP2 SDHA SDHAF1 SDHB SDHC SDR39U1 SDSL SEPTIN4 SERAC1 SETD9 SFXN4 SHMT2 SIRT3 SIRT4 SIRT5 SLC25A1 SLC25A12 SLC25A13 SLC25A24 SLC25A27 SLC25A28 SLC25A3 SLC25A36 SLC25A41 SLC25A46 SLC25A51 SLC30A9 SLIRP SND1 SOD1 SOD2 SPATA19 SPATA20 SPG7 SPHK2 SPIRE1 SPR SPRYD4 SPTLC2 STAR STARD7 STOML2 STX17 STYXL1 SUCLA2 SUCLG1 SUCLG2 SUGCT SUPV3L1 SURF1 TACO1 TARS2 TEFM TFAM TFB1M TFB2M THEM4 THEM5 THNSL1 TIMM10 TIMM17A TIMM17B TIMM21 TIMM23 TIMM44 TIMM50 TIMM8A TIMM8B TIMMDC1 TMEM126A TMEM126B TMEM186 TMEM70 TOMM20L TOMM40 TOMM40L TOP1MT TOP3A TRAP1 TRMT2B TRMT61B TRMU TRNT1 TRUB2 TSFM TST TSTD1 TTC19 TUFM TXN2 UCP1 UQCRC1 UQCRC2 UQCRFS1 USP30 WARS2 YARS2 YBEY YME1L1 YRDC

Column: 41467_2026_77112_MOESM8_ESM.xlsx-Supplementary_Figure_2b-Gene_1
Genes (105): ATP5F1C ATP5F1D ATP5F1E ATP5IF1 ATP5MC1 ATP5MC2 ATP5MC3 ATP5ME ATP5MF ATP5MG ATP5MJ ATP5MK ATP5PB ATP5PD ATP5PF ATP5PO ATPAF1 ATPAF2 ATPSCKMT CHCHD7 COA1 COA6 COX11 COX17 COX19 COX6B1 CYC1 DMAC1 DMAC2 DMAC2L FMC1 LYRM2 LYRM7 MT-ATP6 MT-ATP8 MT-CO2 MT-ND1 MT-ND2 MT-ND3 MT-ND4L MT-ND6 NDUFA1 NDUFA10 NDUFA11 NDUFA12 NDUFA13 NDUFA2 NDUFA3 NDUFA5 NDUFA6 NDUFA7 NDUFA8 NDUFAB1 NDUFAF1 NDUFAF2 NDUFAF3 NDUFAF4 NDUFAF5 NDUFAF6 NDUFAF8 NDUFB1 NDUFB10 NDUFB11 NDUFB2 NDUFB3 NDUFB4 NDUFB5 NDUFB6 NDUFB7 NDUFB8 NDUFB9 NDUFC1 NDUFC2 NDUFS3 NDUFS4 NDUFS5 NDUFS6 NDUFS7 NDUFS8 NDUFV2 NUBPL SCO1 SCO2 SDHAF1 SDHAF2 SDHAF3 SDHAF4 SDHB SDHC SDHD SLC25A3 TIMMDC1 TMEM126A TMEM126B TMEM186 TMEM70 UQCC1 UQCC2 UQCC3 UQCR10 UQCR11 UQCRB UQCRFS1 UQCRH UQCRQ

Column: 41467_2026_77112_MOESM8_ESM.xlsx-Supplementary_Figure_2b-Gene_2
Genes (120): ACAD9 AIFM1 ATP5F1A ATP5F1B ATP5F1C ATP5F1D ATP5IF1 ATP5MC1 ATP5MC2 ATP5MC3 ATP5ME ATP5MF ATP5MG ATP5MJ ATP5PB ATP5PD ATP5PF ATP5PO ATPAF1 ATPAF2 ATPSCKMT BCS1L CHCHD7 COA1 COX11 COX17 COX19 CYC1 DMAC1 DMAC2 DMAC2L ECSIT FMC1 FOXRED1 LYRM2 LYRM7 MT-ATP6 MT-ATP8 MT-CO1 MT-CO2 MT-CYB MT-ND1 MT-ND2 MT-ND3 MT-ND4 MT-ND4L MT-ND5 MT-ND6 NDUFA1 NDUFA10 NDUFA11 NDUFA12 NDUFA13 NDUFA2 NDUFA3 NDUFA5 NDUFA6 NDUFA7 NDUFA8 NDUFA9 NDUFAB1 NDUFAF1 NDUFAF2 NDUFAF3 NDUFAF4 NDUFAF5 NDUFAF6 NDUFAF7 NDUFAF8 NDUFB1 NDUFB10 NDUFB11 NDUFB2 NDUFB3 NDUFB4 NDUFB5 NDUFB6 NDUFB7 NDUFB8 NDUFB9 NDUFC1 NDUFC2 NDUFS1 NDUFS2 NDUFS3 NDUFS4 NDUFS5 NDUFS6 NDUFS7 NDUFS8 NDUFV1 NDUFV2 NDUFV3 NUBPL SCO1 SCO2 SDHA SDHAF1 SDHAF2 SDHAF3 SDHAF4 SDHB SDHC SDHD SLC25A3 TIMMDC1 TMEM126A TMEM126B TMEM186 TMEM70 TTC19 UQCC1 UQCC2 UQCC3 UQCRB UQCRC1 UQCRC2 UQCRFS1 UQCRH UQCRQ

Column: 41467_2026_77112_MOESM8_ESM.xlsx-Supplementary_Figure_2e-Gene
Genes (1121): AADAT AARS2 AASS ABAT ABCA9 ABCB10 ABCB6 ABCB7 ABCB8 ABCD1 ABCD2 ABCD3 ABHD10 ABHD11 ACAA1 ACAA2 ACAD10 ACAD11 ACAD8 ACAD9 ACADL ACADM ACADS ACADSB ACADVL ACAT1 ACCS ACLY ACO2 ACOD1 ACOT11 ACOT13 ACOT2 ACOT7 ACOT9 ACP6 ACSF2 ACSF3 ACSL1 ACSL6 ACSM1 ACSM2A ACSM2B ACSM3 ACSM4 ACSM5 ACSS1 ACSS3 ADCK1 ADCK2 ADCK5 ADCY10 ADHFE1 AFG1L AFG3L2 AGK AGMAT AGPAT4 AGPAT5 AGXT AGXT2 AHCYL1 AIFM1 AIFM2 AIFM3 AK2 AK3 AK4 AKAP1 AKAP10 AKR1B10 AKR7A2 ALAS1 ALAS2 ALDH18A1 ALDH1B1 ALDH1L1 ALDH1L2 ALDH2 ALDH3A2 ALDH4A1 ALDH5A1 ALDH6A1 ALDH7A1 ALDH9A1 ALKBH1 ALKBH7 AMACR AMT ANGEL2 ANTKMT APEX1 APOO APOOL ARF5 ARG2 ARL2 ARMC10 ARMCX1 ARMCX2 ARMCX3 ARMCX6 ASPNAT ATAD1 ATAD3A ATAD3B ATP23 ATP5F1A ATP5F1B ATP5F1C ATP5F1D ATP5F1E ATP5IF1 ATP5MC1 ATP5MC2 ATP5MC3 ATP5ME ATP5MF ATP5MG ATP5MJ ATP5MK ATP5PB ATP5PD ATP5PF ATP5PO ATPAF1 ATPAF2 ATPSCKMT AUH AURKAIP1 BAD BAK1 BAX BBC3 BCAT2 BCKDHA BCKDHB BCKDK BCL2 BCL2A1 BCL2L1 BCL2L10 BCL2L11 BCL2L13 BCL2L2 BCO2 BCS1L BDH1 BID BIK BLOC1S1 BNIP3 BNIP3L BOK BOLA1 BOLA3 BPHL C15orf61 C1QBP C2orf69 C5orf63 C6orf136 C8orf82 CA5A CA5B CARS2 CASP3 CASP8 CASP9 CAT CBR3 CBR4 CCDC127 CCDC51 CCDC90B CDK5RAP1 CEP89 CHCHD1 CHCHD10 CHCHD2 CHCHD3 CHCHD4 CHCHD5 CHCHD6 CHCHD7 CHDH CHPT1 CISD1 CISD3 CKMT1A CKMT2 CLPB CLPP CLPX CLYBL CMC1 CMC2 CMC4 CMPK2 COA1 COA3 COA4 COA5 COA6 COA7 COA8 COASY COMT COMTD1 COQ10A COQ10B COQ2 COQ3 COQ4 COQ5 COQ6 COQ7 COQ8A COQ8B COQ9 COX10 COX11 COX14 COX15 COX16 COX17 COX18 COX19 COX20 COX4I1 COX4I2 COX5A COX5B COX6A1 COX6A2 COX6B1 COX6B2 COX6C COX7A1 COX7A2 COX7A2L COX7B COX7B2 COX7C COX8A COX8C COXFA4 COXFA4L3 CPOX CPS1 CPT1A CPT1B CPT1C CPT2 CRAT CRLS1 CROT CRY1 CRYZ CS CSKMT CYB5B CYB5R3 CYC1 CYCS CYP11A1 CYP11B1 CYP11B2 CYP24A1 CYP27A1 CYP27B1 D2HGDH DAP3 DARS2 DBI DBT DCAKD DCXR DDX28 DECR1 DELE1 DGLUCY DGUOK DHODH DHRS1 DHRS2 DHRS4 DHRS7B DHTKD1 DHX30 DIABLO DLAT DLD DLST DMAC1 DMAC2 DMAC2L DMGDH DMPK DNA2 DNAJA3 DNAJC11 DNAJC15 DNAJC19 DNAJC28 DNAJC30 DNAJC4 DNLZ DNM1L DTYMK DUS2 DUT EARS2 ECH1 ECHDC1 ECHDC2 ECHDC3 ECHS1 ECI1 ECI2 ECSIT EFHD1 EHHADH ELAC2 ENDOG EPHX2 ERAL1 ETFA ETFB ETFBKMT ETFDH ETFRF1 ETHE1 EXD2 EXOG FABP1 FAHD1 FAHD2A FAM162A FAM185A FARS2 FASTK FASTKD1 FASTKD2 FASTKD3 FASTKD4 FASTKD5 FBXL4 FDPS FDX1 FDX2 FDXR FECH FH FHIT FIS1 FKBP10 FKBP8 FLAD1 FMC1 FOXRED1 FPGS FTH1 FTMT FUNDC1 FUNDC2 FXN GADD45GIP1 GARS1 GATB GATC GATD3 GATM GCAT GCDH GCSH GDAP1 GFER GFM1 GFM2 GHITM GLDC GLOD4 GLRX2 GLRX5 GLS GLS2 GLUD1 GLUD2 GLYAT GLYCTK GOLPH3 GOT2 GPAM GPAT2 GPD2 GPT2 GRHPR GRPEL1 GRPEL2 GRSF1 GSR GSTK1 GSTZ1 GTPBP10 GTPBP3 GTPBP6 GUF1 GUK1 HADH HADHA HADHB HAGH HAO2 HARS2 HCCS HDHD3 HDHD5 HEBP1 HEMK1 HIBADH HIBCH HIGD1A HIGD2A HINT1 HINT2 HINT3 HMGCL HMGCS2 HOGA1 HPDL HSCB HSD17B10 HSD17B4 HSD17B8 HSDL1 HSDL2 HSPA9 HSPD1 HSPE1 HTATIP2 HTD2 HTRA2 IARS2 IBA57 IDE IDH2 IDH3A IDH3B IDH3G IDI1 IFI27 IMMP1L IMMP2L IMMT ISCA1 ISCA2 ISCU ISOC2 IVD KARS1 KGD4 KMO KYAT3 L2HGDH LACTB LACTB2 LAP3 LARS2 LDHAL6B LDHB LDHD LETM1 LETM2 LETMD1 LIAS LIG3 LIPT1 LIPT2 LONP1 LRPPRC LYPLA1 LYPLAL1 LYRM1 LYRM2 LYRM4 LYRM7 LYRM9 MACROD1 MAIP1 MALSU1 MAOA MAOB MARCHF5 MARS2 MAVS MCAT MCCC1 MCCC2 MCCD1 MCEE MCL1 MCRIP2 MCU MCUB MCUR1 MDH2 ME2 ME3 MECR METAP1D METTL15 METTL17 METTL4 METTL5 METTL8 MFF MFN1 MFN2 MGARP MGME1 MGST1 MGST3 MICOS10 MICOS13 MICU1 MICU2 MICU3 MIEF1 MIEF2 MIGA1 MIGA2 MIMS1 MIMS2 MIPEP MISO1 MIX23 MLYCD MMAA MMAB MMADHC MMUT MOCS1 MPC1 MPC1L MPC2 MPST MPV17 MPV17L MPV17L2 MRM1 MRM2 MRM3 MRPL1 MRPL10 MRPL11 MRPL12 MRPL13 MRPL14 MRPL15 MRPL16 MRPL17 MRPL18 MRPL19 MRPL2 MRPL20 MRPL21 MRPL22 MRPL23 MRPL24 MRPL27 MRPL28 MRPL3 MRPL30 MRPL32 MRPL33 MRPL34 MRPL35 MRPL36 MRPL37 MRPL38 MRPL39 MRPL4 MRPL40 MRPL41 MRPL42 MRPL43 MRPL44 MRPL45 MRPL46 MRPL47 MRPL48 MRPL49 MRPL50 MRPL51 MRPL52 MRPL53 MRPL54 MRPL55 MRPL57 MRPL58 MRPL9 MRPS10 MRPS11 MRPS12 MRPS14 MRPS15 MRPS16 MRPS17 MRPS18A MRPS18B MRPS18C MRPS2 MRPS21 MRPS22 MRPS23 MRPS24 MRPS25 MRPS26 MRPS27 MRPS28 MRPS30 MRPS31 MRPS33 MRPS34 MRPS35 MRPS5 MRPS6 MRPS7 MRPS9 MRRF MRS2 MSRA MSRB2 MSRB3 MT-ATP6 MT-ATP8 MT-CO1 MT-CO2 MT-CO3 MT-CYB MT-ND1 MT-ND2 MT-ND3 MT-ND4 MT-ND4L MT-ND5 MT-ND6 MTARC1 MTARC2 MTCH1 MTCH2 MTERF1 MTERF2 MTERF3 MTERF4 MTFMT MTFP1 MTFR1 MTFR1L MTFR2 MTG1 MTG2 MTHFD1L MTHFD2 MTHFD2L MTHFS MTIF2 MTIF3 MTO1 MTPAP MTRES1 MTRF1 MTRF1L MTRFR MTX1 MTX2 MTX3 MUL1 MUTYH MYG1 MYO19 NADK2 NAGS NARS2 NAXD NAXE NBR1 NDUFA1 NDUFA10 NDUFA11 NDUFA12 NDUFA13 NDUFA2 NDUFA3 NDUFA5 NDUFA6 NDUFA7 NDUFA8 NDUFA9 NDUFAB1 NDUFAF1 NDUFAF2 NDUFAF3 NDUFAF4 NDUFAF5 NDUFAF6 NDUFAF7 NDUFAF8 NDUFB1 NDUFB10 NDUFB11 NDUFB2 NDUFB3 NDUFB4 NDUFB5 NDUFB6 NDUFB7 NDUFB8 NDUFB9 NDUFC1 NDUFC2 NDUFS1 NDUFS2 NDUFS3 NDUFS4 NDUFS5 NDUFS6 NDUFS7 NDUFS8 NDUFV1 NDUFV2 NDUFV3 NEU4 NFS1 NFU1 NGRN NIF3L1 NIPSNAP1 NIPSNAP2 NIPSNAP3A NIPSNAP3B NIT1 NIT2 NLN NLRX1 NME3 NME4 NME6 NMNAT3 NNT NOA1 NOCT NRDC NSUN2 NSUN3 NSUN4 NT5DC2 NT5DC3 NT5M NTHL1 NUBPL NUDT13 NUDT19 NUDT2 NUDT5 NUDT6 NUDT8 NUDT9 OAT OCIAD1 OCIAD2 OGDH OGDHL OGG1 OMA1 OPA1 OPA3 OSBPL1A OSGEPL1 OTC OXA1L OXCT1 OXCT2 OXLD1 OXNAD1 OXR1 OXSM PABPC5 PAICS PAM16 PANK2 PARK7 PARL PARS2 PC PCBD2 PCCA PCCB PCK2 PDE12 PDE2A PDF PDHA1 PDHA2 PDHB PDHX PDK1 PDK2 PDK3 PDK4 PDP1 PDP2 PDPR PDSS1 PDSS2 PET100 PET117 PEX11B PGAM5 PGS1 PHB1 PHB2 PHYH PICK1 PIF1 PIGBOS1 PINK1 PISD PITRM1 PLD6 PLGRKT PLPBP PLSCR3 PMAIP1 PMPCA PMPCB PNKD PNPLA8 PNPO PNPT1 POLB POLDIP2 POLG POLG2 POLRMT PPA2 PPIF PPM1K PPOX PPTC7 PRDX2 PRDX3 PRDX4 PRDX5 PRDX6 PRELID1 PRELID2 PRELID3A PRELID3B PREPL PRIMPOL PRKACA PRKN PRODH PRODH2 PRORP PRSS35 PRXL2A PTCD1 PTCD2 PTCD3 PTGES2 PTGR3 PTPMT1 PTRH1 PTRH2 PUS1 PUSL1 PXMP2 PXMP4 PYCR1 PYCR2 PYURF QDPR QRSL1 QTRT1 RAB24 RAB5IF RARS2 RBFA RCC1L RDH13 RDH14 RECQL4 REXO2 RFK RHOT1 RHOT2 RIDA RMDN1 RMDN3 RMND1 RNASEH1 ROMO1 RPIA RPUSD3 RPUSD4 RSAD1 RTL10 RTN4IP1 SAMM50 SARDH SARS2 SCO1 SCO2 SCP2 SDHA SDHAF1 SDHAF2 SDHAF3 SDHAF4 SDHB SDHC SDHD SDR39U1 SDSL SEPTIN4 SERAC1 SERHL2 SETD9 SFXN1 SFXN2 SFXN3 SFXN4 SFXN5 SHMT2 SIRT3 SIRT4 SIRT5 SLC25A1 SLC25A10 SLC25A11 SLC25A12 SLC25A13 SLC25A14 SLC25A15 SLC25A16 SLC25A18 SLC25A19 SLC25A20 SLC25A21 SLC25A22 SLC25A23 SLC25A24 SLC25A25 SLC25A26 SLC25A27 SLC25A28 SLC25A29 SLC25A3 SLC25A30 SLC25A31 SLC25A32 SLC25A33 SLC25A34 SLC25A35 SLC25A36 SLC25A37 SLC25A38 SLC25A39 SLC25A4 SLC25A40 SLC25A41 SLC25A42 SLC25A43 SLC25A44 SLC25A45 SLC25A46 SLC25A47 SLC25A48 SLC25A5 SLC25A51 SLC25A52 SLC25A53 SLC25A6 SLC30A9 SLC8B1 SLIRP SMDT1 SMIM20 SMIM8 SNAP29 SND1 SOD1 SOD2 SPATA19 SPATA20 SPG7 SPHK2 SPHKAP SPIRE1 SPR SPRYD4 SPTLC2 SQOR SSBP1 STAR STARD7 STOM STOML2 STX17 STYXL1 SUCLA2 SUCLG1 SUCLG2 SUGCT SUOX SUPV3L1 SURF1 SYNJ2BP TACO1 TAMM41 TARS2 TCAIM TDRKH TEFM TFAM TFB1M TFB2M THEM4 THEM5 THG1L THNSL1 TIMCC TIMM10 TIMM10B TIMM13 TIMM17A TIMM17B TIMM21 TIMM22 TIMM23 TIMM29 TIMM44 TIMM50 TIMM8A TIMM8B TIMM9 TIMMDC1 TK2 TMEM11 TMEM126A TMEM126B TMEM143 TMEM14C TMEM177 TMEM186 TMEM205 TMEM65 TMEM70 TMLHE TOMM20 TOMM20L TOMM22 TOMM34 TOMM40 TOMM40L TOMM5 TOMM6 TOMM7 TOMM70 TOP1MT TOP3A TRAP1 TRIAP1 TRIT1 TRMT1 TRMT10C TRMT2B TRMT5 TRMT61B TRMU TRNT1 TRUB2 TSFM TSPO TST TSTD1 TTC19 TUFM TWNK TXN2 UCP1 UCP2 UCP3 UNG UQCC1 UQCC2 UQCC3 UQCC4 UQCR10 UQCR11 UQCRB UQCRC1 UQCRC2 UQCRFS1 UQCRH UQCRQ USP30 VARS2 VDAC1 VDAC2 VDAC3 VWA8 WARS2 XPNPEP3 YARS2 YBEY YME1L1 YRDC

Column: 41467_2026_77112_MOESM8_ESM.xlsx-Supplementary_Figure_9-Unnamed_0
Genes (13): COQ10A COQ10B COQ2 COQ3 COQ4 COQ5 COQ6 COQ7 COQ8A COQ8B COQ9 PDSS1 PDSS2

Column: 41467_2026_77112_MOESM8_ESM.xlsx-Figure_4b-Gene_1
Genes (13): CHCHD7 CMC2 COA4 COA6 COX11 COX16 COX17 COX19 COX6B1 MT-CO1 MT-CO2 SCO1 SCO2
